Paper: PMC6070946
Gene lists read by software from the paper's tables and supplementary files (Rummagene). Names were converted to human gene symbols, whatever the organism studied; row order is not kept.

Column: genes-09-00362.nxml--ID
Caption: processing, while most of the down-regulated genes belong to the RNA binding category. Furthermore, **Table 4**  Some functional categories and related genes important for human host defensePositive regulation of cell migrationTCAF2MMP9LAMC2HBEGFHAS2MAPK cascade involved in the innate immune responseCSF2DUSP5PSMB3PPP5CPSMB2UBBAntimicrobial humoral immune responseSERPINE1SLC11A1RNASE7RPS19RPL30Epidermal cell differentiationCASP14ALDOCAKR1C1PGK1Establishment of the skin barrierKRT1FLG
Genes (22): FLG, RPS19, UBB, HAS2, PPP5C, PSMB3, LAMC2, SERPINE1, TCAF2, CASP14, PSMB2, PGK1, KRT1, AKR1C1, MMP9, CSF2, RNASE7, HBEGF, DUSP5, RPL30, ALDOC, SLC11A1
